Paper: PMC8753376 (part 3 of 3)
Source: Rummagene, which extracts columns of genes from supplementary tables. Genes are given as human symbols even where the study used another organism, and not in the table's order.

Column: mmc3.xlsx-Sheet1-SE
Caption: number of genes encoding alternatively spliced transcripts belonged to different splicing categories (Figure 4C; **Table S12**)  Table S12. List of DASGs and their intersection under each splicing category used in Figure 4C
Genes (527): ABCB6, ABCC5, ABCD4, ABHD6, ABITRAM, ACACB, ACOT9, ACSS2, ACTB, ACTN1, ADAMTS13, ADGRB2, ADIPOR1, ADNP, AKAP11, AKT2, ALDH3A2, ALG8, ALKBH2, ALMS1, AMN1, AMPD2, ANAPC10, ANGPT2, ANGPTL4, ANKLE2, ANKRD6, ANO10, ANO8, AP1B1, AP2M1, APLP1, APLP2, ARGLU1, ARHGAP23, ARHGEF10, ARHGEF9, ARID4B, ARIH1, ARSA, ASMTL, ASPM, ATG12, ATG13, ATXN7L2, AURKB, AVL9, AZIN2, BABAM1, BABAM2, BAIAP2, BBS1, BCAT2, BCL9L, BFAR, BIRC5, BIRC6, BOC, BPTF, BRPF1, BRSK1, BRSK2, C1orf105, C1orf54, CACNA1C, CAMK2G, CANT1, CAPN3, CARNMT1, CCAR1, CCDC126, CCDC191, CCDC33, CCDC81, CCNT2, CD44, CD99L2, CDAN1, CDC42SE1, CENPK, CFAP410, CHD8, CHD9, CHN1, CHTF18, CKAP2, CKAP5, CLASP1, CLIP1, CLYBL, CNIH4, COA1, COL11A1, COL26A1, COL4A6, COP1, COPB2, COPE, COQ8B, COQ9, CPNE4, CPVL, CROCC, CRTC2, CUL5, CUL7, DCAF10, DCLRE1C, DCUN1D4, DDR1, DDX42, DECR2, DENND1B, DEPDC4, DHX30, DICER1, DLC1, DLST, DMD, DNAAF11, DNAI3, DNAI4, DNAJC25, DNAJC6, DNAJC8, DNMT3A, DPM1, DRC8, DSN1, DST, DSTYK, DTNA, E2F6, EBPL, EGFL7, EHBP1, EIF3I, EIF4H, ELOC, EML1, EMP3, EPB41L1, ERC1, ERCC8, ERI2, ETNK2, EVI5L, FAAP20, FAM193A, FAM86B2, FBH1, FBN3, FGF1, FGFR1, FIRRM, FKBP1B, FKTN, FOCAD, FOXP4, FPGS, FYB2, GALK2, GALNS, GATAD2A, GGA3, GGNBP2, GIN1, GLS, GLYR1, GNE, GOPC, GPALPP1, GPR155, GRB10, GRK4, GTF2H2C, GTPBP1, GUF1, GUSB, GXYLT2, GYG1, HDAC8, HERPUD2, HIVEP1, HM13, HMGCS1, HNRNPA2B1, HPS5, HSPA12A, ICA1, IDH3A, IFT80, IKBKE, IL6R, INPP5F, INTS8, IQCE, IQCH, IWS1, JADE2, JMJD1C, KANK4, KANSL1, KCNG1, KCTD15, KCTD17, KCTD3, KDM3B, KDM6A, KDM7A, KIF13A, KLHL8, KRIT1, LCN12, LDB3, LEPROT, LETM2, LHFPL1, LMCD1, LMLN, LNX2, LOXL1, LOXL3, LRIF1, LRRFIP2, LRSAM1, LUC7L, LYPLAL1, MAP3K10, MAPK7, MARK3, MBTD1, MEAF6, MED12L, MED16, METTL1, METTL26, METTL4, MFHAS1, MICU3, MIER3, MIIP, MIPOL1, MIS18BP1, MKNK1, MME, MND1, MON2, MRI1, MSMO1, MSRB3, MTCL1, MTHFSD, MTMR1, MTMR12, MTMR6, MTSS2, MYO15B, MYO1B, MYO6, MYOCD, MZF1, NAB2, NACA, NARS2, NAV1, NAV2, NBEAL2, NBPF15, NBR1, NEDD4L, NEK3, NEK7, NENF, NIP7, NOTCH2, NQO1, NQO2, NR2C2, NRG3, NUBP1, NUP107, NUP42, OBSL1, OGDH, OGDHL, OGG1, PABPC1L, PACRGL, PALM, PARD6G, PARG, PARL, PARP8, PCDH7, PCED1A, PELI3, PEX2, PFDN6, PGM3, PHF12, PHF21B, PHF6, PHKA2, PIN4, PIP5K1A, PIP5K1B, PITPNA, PKP2, PMF1, PNKD, POGK, POLDIP3, POLL, POLQ, POLR2D, POM121, POP5, POSTN, POU6F2, PPFIA1, PPHLN1, PPP1R11, PPP1R12B, PPP1R3F, PRDM2, PRKAB2, PRMT3, PRRG1, PSMD6, PSME3IP1, PTER, PTPA, PXK, PYM1, QPRT, R3HDM2, RAB11FIP5, RAB40B, RAB8B, RAC1, RAD23B, RALYL, RB1CC1, RBM10, RBM12B, RBM38, RBM41, RETSAT, RFESD, RFT1, RHNO1, RIDA, RIMKLB, RNF10, RNF130, RNF2, RO60, RPRD2, RPS5, RSRC2, RUFY3, RWDD3, RYR2, SCAF8, SCAP, SCFD1, SCYL3, SEMA6D, SENP3, SERAC1, SFSWAP, SFXN2, SH3YL1, SIRAL2, SLC12A7, SLC12A9, SLC18B1, SLC20A2, SLC25A33, SLC29A2, SLC35G1, SLC7A2, SLC7A6, SLC9A8, SMG7, SMN2, SMURF2, SORBS1, SPP1, SPRING1, SRRM2, SRRT, SRSF4, ST3GAL6, STAMBP, STIM2, STK33, STK38L, STPG1, STRIP2, STX16, SUGP2, SULF1, SULT1A2, SUMF2, SUPT20H, SYCP2L, SYNE1, SYNRG, TADA2A, TAFA2, TANC2, TARBP1, TARS2, TBC1D14, TBC1D22B, TCEA2, TCEAL9, TCF20, TCTN1, TECRL, TENM3, TENT2, TGIF2, THAP6, THOC2, THUMPD3, TIMM23B, TK2, TKFC, TLE2, TM6SF2, TMA16, TMC6, TMED2, TMEM119, TMEM126B, TMEM144, TMEM14B, TMEM263, TMEM43, TMEM51, TMEM63B, TMEM8B, TNFRSF19, TOP6BL, TP53I11, TPM4, TRAK2, TRAPPC13, TRPS1, TSFM, TSLIG1, TSNAXIP1, TSPOAP1, TTI1, TTL, TUBB6, TUT4, TVP23C-CDRT4, TWF1, TYK2, UBA52, UBE2L3, UBP1, ULK1, UMPS, UNC13B, UPF3A, UROS, USP22, USP28, USP39, USP47, USP49, UXS1, VPS13D, VPS29, VPS54, WASHC2A, WASHC5, WDR33, WDR82, WRAP73, XIRP1, XPO6, XRCC2, XRRA1, YEATS2, ZBED11, ZBED3, ZBTB49, ZC3H13, ZCCHC10, ZDHHC13, ZFAND4, ZFX, ZIK1, ZMYM5, ZNF138, ZNF146, ZNF185, ZNF195, ZNF214, ZNF225, ZNF263, ZNF28, ZNF320, ZNF362, ZNF385A, ZNF43, ZNF44, ZNF442, ZNF484, ZNF493, ZNF517, ZNF530, ZNF595, ZNF613, ZNF678, ZNF75D, ZNF791, ZNF821, ZNF845, ZNF85, ZSCAN25

Column: mmc3.xlsx-Sheet1-RI
Genes (153): ABCF3, ACAD11, ACBD4, ADA, ADAMTS10, AKAP8L, ALAD, ANAPC5, ARL16, ASPG, ATAT1, ATP6V0B, BAX, BAZ2A, BCO2, BECN1, BSDC1, CCDC159, CCDC180, CCNDBP1, CCNL2, CDC37, CENPT, CHTOP, CIRBP, COMMD3, COMMD4, COMTD1, COPS6, CTC1, DALRD3, DCAF15, DDIT3, DDX3X, DERL2, DHRS12, DNAJC11, DOCK6, DPH7, DRG2, DTX3, DZIP3, EGFL8, EME2, EXOC7, FAM219B, FAM50A, FAM76B, FUS, GBA2, GET4, GGA2, GPS2, GSAP, GSS, GTF3C1, GTPBP3, HARS1, HDAC6, HMG20B, HNRNPH1, IL17RB, ILK, IMP4, INTS3, JMJD8, KLC2, KMT2D, LMNA, LRCH4, LSS, LZTR1, MAN2C1, MAP3K12, MDP1, METTL23, METTL2B, MFAP2, MPHOSPH8, NAGPA, NAPRT, NBPF9, NEIL1, NELFE, NKIRAS2, NKTR, NME4, NONO, NOP2, NOSIP, NRBP2, NUDT8, NUP85, NXF1, PFDN5, PFKL, PHF1, PHGDH, PI4KA, PIP4K2C, PITPNM1, PLXNB1, PNISR, PNPT1, POLR1C, POLR2G, POMT1, PPIL2, PRMT5, PRPF39, PSME2, PSRC1, PTCD3, RAB15, RBM3, REV1, RGL3, RPAP1, RPL10A, RPS16, RSRP1, SAT2, SCHIP1, SEMA3B, SH3BP2, SREK1, STXBP2, SYVN1, TJAP1, TMEM138, TMEM234, TNS3, TOP3B, TRAPPC6B, TRMT1, TRMT13, TRPM7, TSPAN4, UBA5, UBXN1, USP11, VILL, VPS52, WDR13, WDR46, WDR55, WDTC1, ZNF12, ZNF248, ZNF266, ZNF276, ZNF577, ZWINT

Column: mmc3.xlsx-Sheet1-MXE
Genes (389): ABR, ACACA, ACAD8, ACOT11, ACTN4, ACYP2, ADAM19, ADCK2, AFF3, AGAP1, AGO4, AGRN, AKAP9, AKNA, AKR1A1, ALDH16A1, ALG14, ALPK2, AMMECR1L, ANKRD27, ANXA3, AP3S1, AP3S2, ARAP3, ARHGAP42, ARHGAP44, ARHGEF11, ARHGEF17, ARHGEF7, ARID1B, ARID3A, ARIH2, ARL1, ARPIN-AP3S2, ARV1, ATAD1, ATG4B, ATG7, ATP13A3, ATP5PB, ATRNL1, ATXN3, AZI2, B4GALT1, B4GALT5, B4GALT6, BAG6, BIN1, BNC2, BRAP, BUD13, C11orf24, C9orf85, CACHD1, CACNA1A, CAP2, CARD8, CBFB, CCBE1, CCDC150, CCDC163, CCDC18, CCDC60, CCNYL1, CCT6A, CD40, CDC42BPA, CDK14, CEP164, CEP57, CEP63, CERT1, CFAP263, CHRNA7, CIMAP3, CLN6, COL13A1, COPZ1, CORIN, CPNE2, CTBP2, CTNS, CTPS2, CYFIP1, CYTH1, DAP3, DARS2, DBR1, DBT, DCAF12, DDHD2, DDX50, DDX55, DENND10, DHDDS, DHX40, DIABLO, DIPK1A, DMPK, DNAL4, DONSON, DPY19L4, DTX3L, DUSP5, DYM, EIF2S2, EMID1, ENPP2, EPB41L2, EPS15, ERG, ESRRG, EZH1, FAM120B, FAM131B, FAM13A, FAM185A, FANCE, FARP2, FGFR3, FGGY, FKBP1A, FKBP5, FLCN, FNDC3B, FRMD8, GALNT10, GCOM1, GET1-SH3BGR, GOLGA2, GOLGA8B, GOLT1B, GPR143, GPR161, GTF2IRD2B, GYG2, HAUS2, HDDC2, HDX, HEATR5A, HHAT, HNRNPM, HNRNPR, HSDL2, HSF2BP, ICA1L, IGF2BP2, IGF2BP3, IGFLR1, IL11RA, IL17RD, IL32, IMMP1L, INO80, INTS9, IPO13, IQCK, IQGAP3, ITFG2, KANSL1L, KANSL3, KDM4C, KDM6B, KIAA1191, KIAA1958, KIF13B, KIF16B, KLHL2, KNTC1, LDLRAD4, LIAS, LIN37, LIN54, LIN7A, LSM14B, MAP4, MAPK8, MAPKAP1, MASP1, MAST2, MBOAT2, MCM8, MCRIP2, MDH1B, MFF, MIB2, MICAL2, MINDY3, MLH1, MPHOSPH6, MROH8, MRPL48, MTERF4, MTMR14, MUC1, MVK, MYBPC3, MYO9B, MYRF, NAA35, NAPB, NBPF1, NBPF8, NDUFAF2, NEMF, NFATC3, NINL, NIPBL, NPC1, NSD2, NSD3, NUDT13, NUDT5, NUP50, NUP88, NVL, OCIAD2, ODF2, OMA1, PAIP1, PALM2AKAP2, PARD3, PARPBP, PCCB, PDGFC, PDK1, PEX7, PHF20, PHLPP2, PHYHD1, PHYKPL, PI4KB, PICALM, PIF1, PIGF, PIGK, PLEKHA5, POLR3GL, PPOX, PPP2R3C, PRMT7, PRRC2A, PTH1R, PTPN13, PUM2, PUS7, PYCR1, QRICH2, QSER1, QTMAN, R3HDM1, RAB6A, RABGAP1, RAD1, RAD51D, RANBP10, RARS2, RBBP7, RBM47, RBM6, RBMS2, RBMS3, RBPMS, RECK, RELA, RIPK1, RNF146, RNF4, RNPEP, RPL10, RPL21, RPS6KB2, RRP12, RSPH3, RTKN, RUFY2, SAXO4, SAXO6, SBNO1, SCG5, SCMH1, SEC16A, SEC16B, SEC24B, SENP2, SF1, SF3B3, SHBG, SHF, SHKBP1, SHROOM1, SIRAL1, SLC25A3, SLC29A3, SLC35D2, SLC41A3, SLC6A2, SLMAP, SMG6, SMPD4, SNRNP40, SNX3, SOD2, SOS2, SPATA18, SPATS2L, SPPL2A, SPRYD3, SRGAP2C, SSBP2, SSBP3, ST3GAL3, ST6GAL1, ST7L, STAU2, STIL, STK25, STK26, STYXL1, SUN1, TAB2, TAOK1, TAPT1, TARS3, TCAIM, TCEA1, TCF3, TCIRG1, TFDP1, TFDP2, TMED5, TMEM143, TMEM164, TMEM245, TMEM50B, TMEM98, TNIP1, TNRC6A, TOM1L2, TOP2B, TP53BP2, TPM2, TRAPPC9, TRIM54, TRPT1, TSPAN2, TTC13, TTC14, TTN, TXLNA, TXNDC11, UBA2, UBAP2, UBE2F, UGDH, UQCC6, USP1, USP25, USP40, USP53, VAPB, VCAM1, VEGFB, VMP1, WASF1, WASF3, WASHC3, WDR27, WDR59, WDSUB1, WTAP, YAP1, YIPF4, ZCCHC7, ZDHHC20, ZFAND2B, ZFYVE27, ZKSCAN7, ZMYND8, ZNF322, ZNF334, ZNF410, ZNF415, ZNF562, ZNF568, ZNF608, ZNF654, ZNF687, ZNF90

Column: mmc3.xlsx-Sheet1-A5SS
Genes (201): ABCA5, ACAD9, ADAMTS19, AFG2B, AIRIM, ALG9, ALS2CL, AP4M1, AREL1, ARHGEF40, ASAH1, ASAP3, ASPSCR1, ATAD2B, ATF7, ATOSA, ATXN2, AUP1, BDH2, BICD1, BLTP2, BLVRB, BUD23, BZW2, C12orf57, C18orf54, CALD1, CARD19, CASP3, CCDC91, CCHCR1, CENPC, CEP295, CEP41, CEP83, CFL2, CHIC2, CHMP4A, CIZ1, CLIP4, CLPX, CMTR1, CPEB1, CPSF7, CPT2, CREB3L4, CSPG5, DDX56, DET1, DISC1, DNAH14, DNAJC17, DNAJC19, DYNC2I1, EFR3A, ELMOD3, ESPL1, ETFRF1, EXD3, EZH2, FAM114A2, FASTK, FAXDC2, FBLIM1, FBXL12, FBXW5, FLNB, GNL3, GOSR2, GPRC5C, HEMK1, HEY1, HOOK2, IFI35, IFI6, IFT22, ILKAP, INPP4A, IRF2BP2, ITPRID2, KANSL2, KAT6A, KBTBD2, KCTD18, LAS1L, LIG1, LPIN3, MAGI2, MAPK8IP3, MAPRE3, MAU2, MBD5, MED23, MLX, MRPL11, MRPL52, MRRF, MTA3, MTCH1, MTF2, MTRF1L, NAA60, NDUFAF6, NELFCD, NETO2, NEURL4, NFATC1, NOLC1, NPHP1, NT5C, NTAN1, NUCB2, NUDT1, OCIAD1, OGFOD1, OPN3, OVGP1, PACS2, PASK, PIDD1, PIGG, PIGT, PKMYT1, PLCB2, PLEC, PLPPR2, PPP1R7, PRDM10, PRMT1, PRP4K, PRPS2, PTGES3L-AARSD1, PTK2B, PYROXD1, PYROXD2, RAB17, RABL2B, RAD51C, RBCK1, RDH13, RGS9, RHOC, RMP64, RPUSD1, SAMD11, SDAD1, SDR39U1, SERF2, SH3RF2, SLC25A19, SLC25A22, SLC4A7, SLX9, SMARCD2, SORBS2, SSBP4, ST3GAL4, STAT2, STOX1, SUPT7L, SVIL, SYTL3, TAMALIN, TAX1BP1, TBC1D7, TEX9, TFG, THBS3, TLE3, TMEM106C, TMF1, TMTC4, TOM1, TOX4, TP53BP1, TRIM24, TRIT1, TROAP, TSC1, TSEN15, TTC19, UBE2J2, UBE2T, UBL5, ULK3, UROD, VEGFA, WBP1, WDR35, WDR73, WHR1, WWC2, ZDHHC4, ZFAND1, ZFP90, ZHX3, ZNF180, ZNF610, ZNF740, ZRANB3, ZSCAN26

Column: mmc3.xlsx-Sheet1-A3SS
Genes (315): ABCB4, ABCC10, ADAM17, ADCY3, ADGRA3, ADGRL1, ADSS1, AEBP1, AFF1, AGFG1, AHDC1, AKAP1, AKAP7, AMT, ANKHD1, ANKRD10, AP2S1, AP5Z1, APRT, ARF4, ARHGAP33, ARID3B, ARMCX4, ARRB2, ASDURF, ATG16L2, ATP13A1, ATP5MC3, B4GALT3, BANP, BCLAF1, BLTP1, BMP1, BMPER, BRD8, BSCL2, BTN2A1, C17orf75, CAMK2B, CAMSAP2, CANX, CC2D1A, CCDC93, CCNB1, CD151, CD200, CDC16, CDC34, CDCA3, CDCA7L, CDK13, CDK5RAP2, CELF3, CENPO, CEP97, CHCHD6, CHERP, CIART, CIT, CLASP2, CLCC1, CLCN2, CLCNKA, CMTM3, CNOT3, CNTROB, COG2, COG4, COL6A2, COPA, CRYZL1, CS, CUX1, CWF19L1, D2HGDH, DDX54, DESI2, DNASE1, DNM1, DRC12, DTNBP1, DUS1L, DYNC2H1, EFHC1, EHMT1, EIF2B4, EMSY, ENAH, ENTPD6, EPB41L3, EPN2, ESRRA, EXOSC8, EYA1, FAAH, FAM135A, FAM161A, FAM193B, FAM20A, FBXO17, FCF1, FDXR, FLOT1, FLYWCH1, FNBP1, FOXM1, FSD1, FSTL5, FTCD, GFUS, GMIP, GOLGA7, GPHRA, GUCD1, GUCY1B1, HARS2, HCFC1, HDAC7, HEATR3, HELZ, HERPUD1, HPS3, HSPBP1, HTT, ICE2, INCA1, INO80E, IPO4, ITFG1, KATNB1, KDM1B, KHDC4, KHNYN, KLHDC9, LARP4, LIMA1, LIMCH1, LLGL2, LRRC45, LUC7L3, MAP9, MAPKBP1, MARF1, MARK1, MECOM, MED24, MEIS3, METTL17, MGRN1, MICALL2, MIER1, MKLN1, MKS1, MORF4L2, MOSPD3, MRE11, MSH5, MST1, MSTO1, MTFP1, MYO19, NAA50, NAGK, NCAM1, NDRG2, NDUFAF5, NFRKB, NOC2L, NOS1AP, NR1H2, NSFL1C, NSUN3, NUP214, NUSAP1, OGA, PAAF1, PACSIN3, PCGF1, PDE4DIP, PDIA4, PDXDC1, PER3, PES1, PGGHG, PHF23, PHRF1, PILRB, PKP4, PLAGL1, PNRC2, POGZ, POLD1, POLG, POLH, PORCN, PPARGC1A, PPIG, PPP1R21, PPP4C, PPP4R1, PPP4R2, PQBP1, PRELID1, PRKAG1, PROSER3, PRPF31, PRR5, PRRC2B, PSAP, PSMA3, PTOV1, PXN, QPCTL, RAB34, RABL6, RAD9A, RAP1GAP, RASAL2, RASGEF1B, RBM33, RBM39, RBM5, RCE1, REEP2, RENBP, RFC1, RIPOR1, RNF220, RNF44, RNPC3, RPL27A, RUSC1, SAP130, SCAF11, SDHA, SEC31B, SECISBP2, SFPQ, SHISA5, SLC11A2, SLC22A5, SLC2A11, SLC35B1, SLC39A3, SLC3A2, SLC43A3, SLC44A2, SLC44A3, SLC75A1, SMARCAD1, SMYD5, SNAP23, SNX5, SPAG5, ST3GAL5, STRIP1, SULF2, SYMPK, SZT2, TAF1, TBC1D16, TGFBR1, TGFBR3, THADA, THOC1, TIAL1, TIMELESS, TMCO6, TMEM120A, TMEM214, TMEM216, TMEM94, TNNT1, TNS1, TP53I13, TPP2, TPRKB, TRA2A, TRAPPC2L, TRERF1, TRIM66, TRIP6, TRMU, TTC7B, TTK, TTLL4, UBE2O, URM1, USP5, VAC14, VEZT, WASHC4, WDR31, WDR45, WDR45B, WDR47, WDR83, WHAMM, WNT2, YAF2, YIPF5, ZBTB44, ZC3HC1, ZDHHC11, ZDHHC16, ZMAT1, ZNF140, ZNF213, ZNF250, ZNF302, ZNF384, ZNF462, ZNF512, ZNF7, ZNF764

Column: mmc3.xlsx-Sheet1-SE_RI
Genes (10): DENND6B, ELMO2, HPS4, L3MBTL2, LLGL1, MAP4K2, SMARCC2, SPTAN1, SRSF1, TMEM259

Column: mmc3.xlsx-Sheet1-SE_MXE
Genes (84): AAMDC, ABCC1, ABRAXAS1, ACAD10, AFMID, ANAPC16, ATP11C, BCL7B, C14orf39, C2CD5, CARF, CDKL3, CHFR, CLHC1, COL25A1, COLEC11, CYRIB, DAG1, DCAF6, DGUOK, DLG1, DMKN, DNM1L, DPH5, DPP8, ENO1, ERBB4, ERC2, FAM228B, GEMIN2, INTS14, KATNIP, KCTD20, KHDRBS3, LMBR1, LOC102724594, LRRC1, LYRM1, MAPDA, MBNL2, MEF2A, MPV17, NAA16, NASP, NBPF12, NUMA1, OBSCN, PDLIM5, PHF3, PLEKHA8, PLOD2, PPIL3, PROSER1, PSPH, RBX1, RHBDD1, SEMA6C, SENP7, SIPA1L1, SLC25A30, SLC30A6, SLC38A9, SLC39A9, SOBP, SP3, SPIDR, TBC1D5, TBL1XR1, TFPI, TLK2, TMCC1, TNC, TNNT2, TRMT2B, TSEN2, UBXN11, UCKL1, UQCC1, WASHC2C, XPO1, ZNF283, ZNF691, ZNG1B, ZSCAN32

Column: mmc3.xlsx-Sheet1-SE_A5SS
Genes (32): ACAA1, ADD1, AP1G1, ATP11B, CCDC57, CDK7, DVL1, ECT2, FAHD2A, GAPVD1, GCFC2, IFI27L1, KIF21A, LARP7, MPRIP, NCOR2, PABPC4, PNKP, PSMA4, REX1BD, SELENBP1, SERGEF, SOX5, SPEG, TSPAN17, USP8, ZC3H11A, ZC3H18, ZNF160, ZNF232, ZNF544, ZSWIM8

Column: mmc3.xlsx-Sheet1-SE_A3SS
Genes (36): APTX, CAPN10, CARS2, CD46, CEP57L1, CHD1L, DDX41, DYRK1A, FAM149A, FKBP7, FN1, GUCY1A1, HECTD1, MAN2A2, MDM4, MICAL1, OCEL1, PARP2, PCDH17, PCDH18, PDPR, PHF21A, PNPLA8, PPWD1, RASSF4, RBM23, RPS24, SLFN13, TCF4, TCOF1, TSC2, U2AF1L4, UBR4, ZNF589, ZNF618, ZNF711

Column: mmc3.xlsx-Sheet1-RI_MXE
Genes (5): CLN3, DGKZ, FZD6, HNRNPC, NUP54

Column: mmc3.xlsx-Sheet1-RI_A5SS
Genes (18): ABCB8, AP1G2, C6orf136, CDK10, CDK18, CDK5RAP3, NAA10, NECAP1, NPEPPS, PCBP4, PHKG2, PNCK, RPL17, STUB1, TARDBP, TTLL3, VARS1, ZFPL1

Column: mmc3.xlsx-Sheet1-RI_A3SS
Genes (19): ACADVL, ARL6IP4, CARS1, DCXR, EIF4A1, EXOSC10, FAM133B, GALE, NAT9, PICK1, RHBDF1, RHOT2, RNF167, SGSM3, SHFL, TMEM161A, TTC31, USF2, VPS28

Column: mmc3.xlsx-Sheet1-MXE_A5SS
Genes (10): FLOT2, HAUS1, HUWE1, KIAA0319L, MGME1, PARN, PTK2, SGCE, SRRM1, ZC3H14

Column: mmc3.xlsx-Sheet1-MXE_A3SS
Genes (32): ABI2, ADAT1, ATP11A, BRPF3, COL5A1, DMTF1, EIF4G1, FAM3A, GIGYF2, GRAMD2B, MARK2, MBD1, METTL5, MLLT10, MPDU1, NR2C1, PHF20L1, PLA2G15, PPFIA4, PPP1R12A, PPP6R2, PPP6R3, PRUNE1, PTMS, QKI, RYK, SLC25A39, STRADA, TAF1A, TMEM25, ZNF561, ZNF692

Column: mmc3.xlsx-Sheet1-A5SS_A3SS
Genes (16): ALKBH6, BRCA1, CLK3, COPS3, GALT, IKBKB, KDM5C, LTBP1, NCOR1, NUDT4, OSGEPL1, PEX5, SLTM, STARD3, TRRAP, ZNF461

Column: mmc3.xlsx-Sheet1-SE_RI_A3SS
Genes (5): ACTG1, ANKRD13D, HMGN1, NR1H3, PIGQ

Column: mmc3.xlsx-Sheet1-SE_MXE_A5SS
Genes (8): ARHGAP26, FAHD2B, FOXP1, MAPK10, NEBL, ST7, TPM1, USP54

Column: mmc3.xlsx-Sheet1-SE_MXE_A3SS
Genes (15): ADHFE1, CCDC138, CPLANE1, EPB41, GLCCI1, LETMD1, MFSD8, MPHOSPH9, PBRM1, PHC1, RPAIN, SLC37A3, SNRPN, SRSF11, USP33

Column: mmc3.xlsx-Sheet1-SE_A5SS_A3SS
Genes (6): ADAMTS6, MMS19, NPRL2, PLD3, SF3B1, TMEM218

Column: mmc8.xlsx-MXE_FDR_0_58_p_0_05_no_duplica-Unnamed_27; mmc8.xlsx-MXE_Heat_Map_no_dup_Z_score_cal-Unnamed_0
Caption: based on their Z scores (Figure 4E; Figure S8; Tables S14, S15, S16, and **S17**)  Table S17. Values for heatmap plot for splicing category MXE
Genes (552): AAMDC, ABCC1, ABI2, ABR, ABRAXAS1, ACACA, ACAD10, ACAD8, ACOT11, ACTN4, ACYP2, ADAM19, ADAT1, ADCK2, ADHFE1, AFF3, AFMID, AGAP1, AGO4, AGRN, AKAP9, AKNA, AKR1A1, ALDH16A1, ALG14, ALPK2, AMMECR1L, ANAPC16, ANKRD27, ANXA3, AP3S1, AP3S2, ARAP3, ARHGAP26, ARHGAP42, ARHGAP44, ARHGEF11, ARHGEF17, ARHGEF7, ARID1B, ARID3A, ARIH2, ARL1, ARPIN-AP3S2, ARV1, ATAD1, ATG4B, ATG7, ATP11A, ATP11C, ATP13A3, ATP5PB, ATRNL1, ATXN3, AZI2, B4GALT1, B4GALT5, B4GALT6, BAG6, BCL7B, BIN1, BNC2, BRAP, BRPF3, BUD13, C11orf24, C14orf39, C2CD5, C9orf85, CACHD1, CACNA1A, CAP2, CARD8, CARF, CBFB, CCBE1, CCDC138, CCDC150, CCDC163, CCDC18, CCDC24, CCDC60, CCNYL1, CCT6A, CD40, CDC42BPA, CDK14, CDKL3, CEP164, CEP57, CEP63, CERT1, CFAP263, CHFR, CHRNA7, CIMAP3, CLHC1, CLN3, CLN6, COL13A1, COL25A1, COL5A1, COLEC11, COPZ1, CORIN, CPLANE1, CPNE2, CTBP2, CTNS, CTPS2, CYFIP1, CYRIB, CYTH1, DAG1, DAP3, DARS2, DBR1, DBT, DCAF12, DCAF6, DDHD2, DDX50, DDX55, DENND10, DGKZ, DGUOK, DHDDS, DHX40, DIABLO, DIPK1A, DLG1, DMKN, DMPK, DMTF1, DNAL4, DNM1L, DONSON, DPH5, DPP8, DPY19L4, DTX3L, DUSP5, DYM, EIF2S2, EIF4G1, EMID1, ENO1, ENPP2, EPB41, EPB41L2, EPS15, ERBB4, ERC2, ERG, ESRRG, EZH1, FAHD2B, FAM120B, FAM131B, FAM13A, FAM185A, FAM228B, FAM3A, FANCE, FARP2, FGFR3, FGGY, FKBP1A, FKBP5, FLCN, FLOT2, FNDC3B, FOXP1, FRMD8, FZD6, GALNT10, GCOM1, GEMIN2, GET1-SH3BGR, GIGYF2, GLCCI1, GOLGA2, GOLGA8B, GOLT1B, GPR143, GPR161, GRAMD2B, GTF2IRD2B, GYG2, HAUS1, HAUS2, HDDC2, HDX, HEATR5A, HHAT, HNRNPC, HNRNPM, HNRNPR, HSDL2, HSF2BP, HUWE1, ICA1L, IGF2BP2, IGF2BP3, IGFLR1, IL11RA, IL17RC, IL17RD, IL32, IMMP1L, INO80, INTS14, INTS9, IPO13, IQCK, IQGAP3, ITCH, ITFG2, KANSL1L, KANSL3, KATNIP, KCTD20, KDM4C, KDM6B, KHDRBS3, KIAA0319L, KIAA1191, KIAA1958, KIF13B, KIF16B, KLHL2, KNTC1, L3MBTL1, LDLRAD4, LETMD1, LIAS, LIN37, LIN54, LIN7A, LMBR1, LOC102724594, LRRC1, LSM14B, LYRM1, MAP4, MAPDA, MAPK10, MAPK8, MAPKAP1, MARCHF7, MARK2, MASP1, MAST2, MBD1, MBNL2, MBOAT2, MCM8, MCRIP2, MDH1B, MEF2A, METTL5, MFF, MFSD8, MGME1, MIB2, MICAL2, MINDY3, MLH1, MLLT10, MPDU1, MPHOSPH6, MPHOSPH9, MPV17, MROH8, MRPL48, MTERF4, MTMR14, MUC1, MUTYH, MVK, MYBPC3, MYO9B, MYRF, NAA16, NAA35, NAPB, NASP, NBPF1, NBPF12, NBPF8, NDUFAF2, NEBL, NEMF, NFATC3, NINL, NIPBL, NPC1, NR2C1, NSD2, NSD3, NUDT13, NUDT5, NUMA1, NUP50, NUP54, NUP88, NVL, OBSCN, OCIAD2, ODF2, OMA1, PAIP1, PALM2AKAP2, PARD3, PARN, PARPBP, PBRM1, PCCB, PDGFC, PDK1, PDLIM5, PEX7, PHC1, PHF20, PHF20L1, PHF3, PHLPP2, PHYHD1, PHYKPL, PI4KB, PICALM, PIF1, PIGF, PIGK, PLA2G15, PLEKHA5, PLEKHA8, PLOD2, POLR3GL, PPFIA4, PPIL3, PPOX, PPP1R12A, PPP2R3C, PPP6R2, PPP6R3, PRMT7, PROSER1, PRRC2A, PRUNE1, PSPH, PTH1R, PTK2, PTMS, PTPN13, PUM2, PUS7, PYCR1, QKI, QRICH2, QSER1, QTMAN, R3HDM1, RAB6A, RABGAP1, RAD1, RAD51D, RANBP10, RARS2, RBBP7, RBM47, RBM6, RBMS2, RBMS3, RBPMS, RBX1, RECK, RELA, RHBDD1, RIPK1, RMC1, RNF146, RNF4, RNPEP, RPAIN, RPL10, RPL21, RPS6KB2, RRP12, RSPH3, RTKN, RUFY2, RYK, SAXO4, SAXO6, SBNO1, SCG5, SCMH1, SEC16A, SEC16B, SEC24B, SEMA6C, SENP2, SENP7, SEPTIN10, SEPTIN3, SF1, SF3B3, SGCE, SHBG, SHF, SHKBP1, SHROOM1, SIPA1L1, SIRAL1, SLC25A3, SLC25A30, SLC25A39, SLC29A3, SLC30A6, SLC35D2, SLC37A3, SLC38A9, SLC39A9, SLC41A3, SLC6A2, SLMAP, SMG6, SMPD4, SNRNP40, SNRPN, SNX3, SOBP, SOS2, SP3, SPATA18, SPATS2L, SPG7, SPIDR, SPPL2A, SPRYD3, SRGAP2C, SRRM1, SRSF11, SSBP2, SSBP3, ST3GAL3, ST6GAL1, ST7, ST7L, STAU2, STIL, STK25, STK26, STRADA, STYXL1, SUN1, TAB2, TAF1A, TAOK1, TAPT1, TARS3, TBC1D5, TBL1XR1, TCAIM, TCEA1, TCF3, TCIRG1, TFDP1, TFDP2, TFPI, TLK2, TMCC1, TMED5, TMEM143, TMEM164, TMEM245, TMEM25, TMEM50B, TMEM98, TNC, TNIP1, TNNT2, TNRC6A, TOM1L2, TOP2B, TP53BP2, TPM1, TPM2, TRAPPC9, TRIM54, TRMT2B, TRPT1, TSEN2, TSPAN2, TTC13, TTC14, TTN, TXLNA, TXNDC11, UBA2, UBAP2, UBE2F, UBXN11, UCKL1, UGDH, UQCC1, UQCC6, USP1, USP25, USP33, USP40, USP53, USP54, VAPB, VCAM1, VEGFB, VMP1, WASF1, WASF3, WASHC2C, WASHC3, WDR27, WDR59, WDSUB1, WTAP, XPO1, YAP1, YIPF4, ZC3H14, ZCCHC7, ZDHHC20, ZFAND2B, ZFYVE27, ZKSCAN7, ZMYND8, ZNF283, ZNF322, ZNF334, ZNF410, ZNF415, ZNF561, ZNF562, ZNF568, ZNF608, ZNF654, ZNF687, ZNF691, ZNF692, ZNF90, ZNG1B, ZSCAN32

Column: mmc8.xlsx-MXE_FDR_0_58_p_0_05_no_duplica-Unnamed_28; mmc8.xlsx-MXE_Heat_Map_no_dup_Z_score_cal-Unnamed_1; mmc8.xlsx-MXE_Heat_Map_no_dup_Z_score_cal-Unnamed_14
Caption: based on their Z scores (Figure 4E; Figure S8; Tables S14, S15, S16, and **S17**)  Table S17. Values for heatmap plot for splicing category MXE
Genes (550): AAMDC, ABCC1, ABI2, ABR, ABRAXAS1, ACACA, ACAD10, ACAD8, ACOT11, ACTN4, ACYP2, ADAM19, ADAT1, ADCK2, ADHFE1, AFF3, AFMID, AGAP1, AGO4, AGRN, AKAP9, AKNA, AKR1A1, ALDH16A1, ALG14, ALPK2, AMMECR1L, ANAPC16, ANKRD27, ANXA3, AP3S1, AP3S2, ARAP3, ARHGAP26, ARHGAP42, ARHGAP44, ARHGEF11, ARHGEF17, ARHGEF7, ARID1B, ARID3A, ARIH2, ARL1, ARPIN-AP3S2, ARV1, ATAD1, ATG4B, ATG7, ATP11A, ATP11C, ATP13A3, ATP5PB, ATRNL1, ATXN3, AZI2, B4GALT1, B4GALT5, B4GALT6, BAG6, BCL7B, BIN1, BNC2, BRAP, BRPF3, BUD13, C11orf24, C14orf39, C2CD5, C9orf85, CACHD1, CACNA1A, CAP2, CARD8, CARF, CBFB, CCBE1, CCDC138, CCDC150, CCDC163, CCDC18, CCDC24, CCDC60, CCNYL1, CCT6A, CD40, CDC42BPA, CDK14, CDKL3, CEP164, CEP57, CEP63, CERT1, CFAP263, CHFR, CHRNA7, CIMAP3, CLHC1, CLN3, CLN6, COL13A1, COL25A1, COL5A1, COLEC11, COPZ1, CORIN, CPLANE1, CPNE2, CTBP2, CTNS, CTPS2, CYFIP1, CYRIB, CYTH1, DAG1, DAP3, DARS2, DBR1, DBT, DCAF12, DCAF6, DDHD2, DDX50, DDX55, DENND10, DGKZ, DGUOK, DHDDS, DHX40, DIABLO, DIPK1A, DLG1, DMKN, DMPK, DMTF1, DNAL4, DNM1L, DONSON, DPH5, DPP8, DPY19L4, DTX3L, DUSP5, DYM, EIF2S2, EIF4G1, EMID1, ENO1, ENPP2, EPB41, EPB41L2, EPS15, ERBB4, ERC2, ERG, ESRRG, EZH1, FAHD2B, FAM120B, FAM131B, FAM13A, FAM185A, FAM228B, FAM3A, FANCE, FARP2, FGFR3, FGGY, FKBP1A, FKBP5, FLCN, FLOT2, FNDC3B, FOXP1, FRMD8, FZD6, GALNT10, GCOM1, GEMIN2, GET1-SH3BGR, GIGYF2, GLCCI1, GOLGA2, GOLGA8B, GOLT1B, GPR143, GPR161, GRAMD2B, GTF2IRD2B, GYG2, HAUS1, HAUS2, HDDC2, HDX, HEATR5A, HHAT, HNRNPC, HNRNPM, HNRNPR, HSDL2, HSF2BP, HUWE1, ICA1L, IGF2BP2, IGF2BP3, IGFLR1, IL11RA, IL17RC, IL17RD, IL32, IMMP1L, INO80, INTS14, INTS9, IPO13, IQCK, IQGAP3, ITCH, ITFG2, KANSL1L, KANSL3, KATNIP, KCTD20, KDM4C, KDM6B, KHDRBS3, KIAA0319L, KIAA1191, KIAA1958, KIF13B, KIF16B, KLHL2, KNTC1, L3MBTL1, LDLRAD4, LETMD1, LIAS, LIN37, LIN54, LIN7A, LMBR1, LOC102724594, LRRC1, LSM14B, LYRM1, MAP4, MAPDA, MAPK10, MAPK8, MAPKAP1, MARK2, MASP1, MAST2, MBD1, MBNL2, MBOAT2, MCM8, MCRIP2, MDH1B, MEF2A, METTL5, MFF, MFSD8, MGME1, MIB2, MICAL2, MINDY3, MLH1, MLLT10, MPDU1, MPHOSPH6, MPHOSPH9, MPV17, MROH8, MRPL48, MTERF4, MTMR14, MUC1, MUTYH, MVK, MYBPC3, MYO9B, MYRF, NAA16, NAA35, NAPB, NASP, NBPF1, NBPF12, NBPF8, NDUFAF2, NEBL, NEMF, NFATC3, NINL, NIPBL, NPC1, NR2C1, NSD2, NSD3, NUDT13, NUDT5, NUMA1, NUP50, NUP54, NUP88, NVL, OBSCN, OCIAD2, ODF2, OMA1, PAIP1, PALM2AKAP2, PARD3, PARN, PARPBP, PBRM1, PCCB, PDGFC, PDK1, PDLIM5, PEX7, PHC1, PHF20, PHF20L1, PHF3, PHLPP2, PHYHD1, PHYKPL, PI4KB, PICALM, PIF1, PIGF, PIGK, PLA2G15, PLEKHA5, PLEKHA8, PLOD2, POLR3GL, PPFIA4, PPIL3, PPOX, PPP1R12A, PPP2R3C, PPP6R2, PPP6R3, PRMT7, PROSER1, PRRC2A, PRUNE1, PSPH, PTH1R, PTK2, PTMS, PTPN13, PUM2, PUS7, PYCR1, QKI, QRICH2, QSER1, QTMAN, R3HDM1, RAB6A, RABGAP1, RAD1, RAD51D, RANBP10, RARS2, RBBP7, RBM47, RBM6, RBMS2, RBMS3, RBPMS, RBX1, RECK, RELA, RHBDD1, RIPK1, RMC1, RNF146, RNF4, RNPEP, RPAIN, RPL10, RPL21, RPS6KB2, RRP12, RSPH3, RTKN, RUFY2, RYK, SAXO4, SAXO6, SBNO1, SCG5, SCMH1, SEC16A, SEC16B, SEC24B, SEMA6C, SENP2, SENP7, SF1, SF3B3, SGCE, SHBG, SHF, SHKBP1, SHROOM1, SIPA1L1, SIRAL1, SLC25A3, SLC25A30, SLC25A39, SLC29A3, SLC30A6, SLC35D2, SLC37A3, SLC38A9, SLC39A9, SLC41A3, SLC6A2, SLMAP, SMG6, SMPD4, SNRNP40, SNRPN, SNX3, SOBP, SOD2, SOS2, SP3, SPATA18, SPATS2L, SPG7, SPIDR, SPPL2A, SPRYD3, SRGAP2C, SRRM1, SRSF11, SSBP2, SSBP3, ST3GAL3, ST6GAL1, ST7, ST7L, STAU2, STIL, STK25, STK26, STRADA, STYXL1, SUN1, TAB2, TAF1A, TAOK1, TAPT1, TARS3, TBC1D5, TBL1XR1, TCAIM, TCEA1, TCF3, TCIRG1, TFDP1, TFDP2, TFPI, TLK2, TMCC1, TMED5, TMEM143, TMEM164, TMEM245, TMEM25, TMEM50B, TMEM98, TNC, TNIP1, TNNT2, TNRC6A, TOM1L2, TOP2B, TP53BP2, TPM1, TPM2, TRAPPC9, TRIM54, TRMT2B, TRPT1, TSEN2, TSPAN2, TTC13, TTC14, TTN, TXLNA, TXNDC11, UBA2, UBAP2, UBE2F, UBXN11, UCKL1, UGDH, UQCC1, UQCC6, USP1, USP25, USP33, USP40, USP53, USP54, VAPB, VCAM1, VEGFB, VMP1, WASF1, WASF3, WASHC2C, WASHC3, WDR27, WDR59, WDSUB1, WTAP, XPO1, YAP1, YIPF4, ZC3H14, ZCCHC7, ZDHHC20, ZFAND2B, ZFYVE27, ZKSCAN7, ZMYND8, ZNF283, ZNF322, ZNF334, ZNF410, ZNF415, ZNF561, ZNF562, ZNF568, ZNF608, ZNF654, ZNF687, ZNF691, ZNF692, ZNF90, ZNG1B, ZSCAN32

Column: mmc8.xlsx-MXE__values_for_heatmap_Plot-geneSymbol
Caption: based on their Z scores (Figure 4E; Figure S8; Tables S14, S15, S16, and **S17**)  Table S17. Values for heatmap plot for splicing category MXE
Genes (221): ABCC1, ACOT11, ADCK2, ADHFE1, AFF3, AFMID, AGRN, AKAP9, ALDH16A1, ALG14, AMMECR1L, ANKRD27, ARAP3, ARHGAP26, ARID1B, ATG7, ATRNL1, BIN1, C2CD5, C9orf85, CARD8, CARF, CBFB, CCBE1, CCDC138, CCDC150, CCDC163, CCDC18, CCDC24, CCDC60, CD40, CEP63, CFAP263, CHFR, CHRNA7, CLHC1, CLN6, COL25A1, CPLANE1, CTNS, CYTH1, DAG1, DBR1, DBT, DDX55, DENND10, DHDDS, DIPK1A, DMPK, DONSON, DPP8, DTX3L, EMID1, EPB41L2, ERBB4, ERC2, ERG, ESRRG, FAM185A, FAM228B, FAM3A, FANCE, FARP2, FGGY, FNDC3B, FRMD8, GIGYF2, GLCCI1, GTF2IRD2B, HAUS2, HDX, HEATR5A, HHAT, HSF2BP, ICA1L, IGF2BP3, IGFLR1, IL17RC, INO80, INTS9, IQCK, IQGAP3, ITFG2, KANSL1L, KCTD20, KDM6B, KHDRBS3, KIAA1958, KIF13B, KIF16B, KNTC1, L3MBTL1, LDLRAD4, LIN37, LIN54, LIN7A, LMBR1, LOC102724594, LRRC1, LYRM1, MAPDA, MBNL2, MCRIP2, MDH1B, MICAL2, MINDY3, MPHOSPH9, MPV17, MTERF4, MUC1, MUTYH, MVK, NAA16, NAA35, NAPB, NBPF1, NBPF12, NEMF, NFATC3, NIPBL, NPC1, NSD2, NVL, OBSCN, OMA1, PARN, PARPBP, PBRM1, PHF20, PHF20L1, PHLPP2, PHYHD1, PIF1, PIGF, PIGK, PLA2G15, PPFIA4, PPIL3, PPOX, PPP1R12A, PRMT7, PROSER1, PUM2, PUS7, QRICH2, QTMAN, RAD1, RAD51D, RANBP10, RARS2, RBM47, RBMS3, RECK, RELA, RHBDD1, RIPK1, RMC1, RNF146, RNPEP, RRP12, RSPH3, RTKN, RUFY2, SAXO4, SBNO1, SCMH1, SEC16B, SENP2, SGCE, SHBG, SHROOM1, SIPA1L1, SLC25A30, SLC29A3, SLC35D2, SLC38A9, SLC41A3, SOBP, SPATA18, SPIDR, SPRYD3, SSBP3, STIL, STYXL1, TAF1A, TAOK1, TAPT1, TARS3, TBC1D5, TCIRG1, TFDP2, TFPI, TMCC1, TMEM143, TMEM164, TMEM25, TMEM50B, TNNT2, TPM2, TRMT2B, TSEN2, TTC14, TXNDC11, UBXN11, UCKL1, USP54, WASF3, WASHC3, WDR27, WDSUB1, ZFYVE27, ZKSCAN7, ZNF283, ZNF322, ZNF334, ZNF562, ZNF568, ZNF654, ZNF691, ZNF90, ZSCAN32
